Paper: PMC3274980
Gene lists read by software from the paper's tables and supplementary files (Rummagene). Names were converted to human gene symbols, whatever the organism studied; row order is not kept.

Column: e-68-0o283.pdf-1-Unnamed_0
Genes (9): RLN2, C5, C7, C12orf57, C2, C9, C3, C4A, C6
